Source: Rummagene, which extracts columns of genes from supplementary tables. Genes are given as human symbols even where the study used another organism, and not in the table's order.

Genes (6): GAPDH, CCR7, CXCL12, CXCR4, FLT4, CCL21
Column: DataSheet1.docx-1-Target_gene
Caption: Click here for additional data file

Paper: PMC8520924
